Source: Rummagene, which extracts columns of genes from supplementary tables. Genes are given as human symbols even where the study used another organism, and not in the table's order.

Genes (8): ANG APOBEC3G CAMP CYP24A1 RNASE2 RNASE4 SLPI VDR
Column: pone.0222878.s006.docx-0-Gene
Caption: Scientific, St. Leon-Rot, Germany. Transcriptional expression of antiviral or VitD pathway genes was evaluated (**S1 Table**)  Primers sequences for genes evaluated after treatment of PBMCs with calcitriol.(DOCX)  Click here for additional data file

Genes (5): APOBEC3G CAMP CD38 CXCR4 IL2
Column: pone.0222878.s007.docx-0-Gene
Caption: activation markers, cytokines, and effector molecules and antiviral peptides, using the Jasper software (http://jaspar.genereg.net/cgi-bin/jaspar_db.pl) (**S2 Table**)  Presence of VDREs at the specific genes evaluated by Jasper software.(DOCX)  Click here for additional data file

Paper: PMC6759150
